Paper: PMC6359952
Source: Rummagene, which extracts columns of genes from supplementary tables. Genes are given as human symbols even where the study used another organism, and not in the table's order.

Column: v1.xml-Table_2-Gene
Genes (8): ATR GATA2 POU2AF1 POLQ PTEN GMPS BNIP3L EGR3
